Paper: PMC4099219
Gene lists read by software from the paper's tables and supplementary files (Rummagene). Names were converted to human gene symbols, whatever the organism studied; row order is not kept.

Column: pone.0102311.pdf-4-Unnamed_2
Genes (10): HNF1A, NUDT6, STS, CUBN, TK2, ITGB1, PARG, PRCC, SMAD4, RPL10
